Paper: PMC7016731
Gene lists read by software from the paper's tables and supplementary files (Rummagene). Names were converted to human gene symbols, whatever the organism studied; row order is not kept.

Column: cells-09-00112.nxml--Gene_Target_Mutation
Genes (8): KRT14, XPC, COL7A1, KRT9, KRT5, KRT10, PPP1R12C, LAMB3
